Paper: PMC3662363
Gene lists read by software from the paper's tables and supplementary files (Rummagene). Names were converted to human gene symbols, whatever the organism studied; row order is not kept.

Column: v1.xml--Gene_name
Genes (8): BCL2, BID, FADD, TNFRSF25, TNFSF10, TNFSF15, TRADD, TRAF2
